Paper: PMC5694785
Source: Rummagene, which extracts columns of genes from supplementary tables. Genes are given as human symbols even where the study used another organism, and not in the table's order.

Column: table_1.xlsx-Targeted_RNASeq_Normalized_Data-Shown_are_fold_increases_over_control_for_each_gene
Caption: Click here for additional data file
Genes (29): C3, CCL17, CCL18, CCL19, CCL2, CCL24, CCL7, CEBPA, CSF2, CSF3R, CXCL1, CXCL5, CXCL6, CXCL8, CXCR1, FLT3, FOSL1, IFNG, IGF1, IL13, IL1B, IL2, IL22, IL24, IL6, LEP, LYN, PPBP, TNFSF4
